Source: Rummagene, which extracts columns of genes from supplementary tables. Genes are given as human symbols even where the study used another organism, and not in the table's order.

Genes (1965): MYH4 CRBN MYH8 GABRG1 COLEC12 IL10 PAX5 CCKBR FEV NLRP10 PRDM8 CDH13 SYNPR NKX2-8 TNFRSF8 ST6GALNAC3 CCL13 DSCAML1 CCDC170 OR51I2 SLC36A2 PTH2R SIDT1 ISOC1 CHST15 FCRL1 HSD11B2 CPXM2 RBM11 BTNL9 LRRC71 GPR4 CXCL13 HPGD FOXS1 OR6K6 EFEMP1 CYFIP2 EOMES CHGB HLA-DQA2 LSR LILRB1 OR6K2 KRT27 SLC9A3 TOM1L1 PEX5L ADRB2 NRXN2 RPS19 CAPSL SLC7A8 EPX KLF8 OR56A1 KRT78 CD300LF DSP SYT15 ANKRD35 RNASE2 C1QA LRRN1 SERPING1 CACNG2 WNT9B KCNA1 TENT5C MAP6 IL38 BCL11B GHR PARM1 KRT7 NPHS2 CCR3 CCRL2 TGM7 STX11 NALF2 GML DNASE1L3 B4GALNT2 TMEM65 TAS1R1 PCSK1 GIMAP1 ANKS1B GADD45G TGM5 ENPP4 EXOC3L2 CXCL5 IL21R IL5RA CCBE1 PDE4C PKHD1L1 MPP7 ABO ULBP1 TMPRSS13 IHH COL12A1 DUSP3 CD3E SEMG2 NXT2 GK2 TMEM266 MYH2 CHODL KBTBD8 DDX52 CDH22 CRMP1 FOXN4 TSPAN18 NLRP14 AMTN ROPN1 SULF1 NEGR1 ANGPT4 KRT23 KCNH5 MAT1A EMX1 CST11 PRAC1 CD48 LBX1 CSF3R IL33R BRD3 OLFM4 SLC39A3 CBX7 PDX1 OR51B2 KLHL1 TCEAL5 FSTL5 GPR101 CFAP58 SCRT2 GABRA1 VSTM2L UCN3 HTR3E SDR42E1 OR1F1 PPP5C PRSS1 FAM81A SIGLEC5 KCTD18 TRIM40 SIGLEC6 IL2RG DEFB1 RIPPLY2 VIPR2 CUX1 PPP4R4 SLC6A12 HS6ST3 PDE5A EIF3F C8A TRA KRT75 DNAJB8 CCK RAB37 CFAP107 GALP IFNA5 SLC27A2 GUCA2B CLSTN2 ZDHHC7 HOXB9 KRTAP3-1 GRIN3A CARD11 OR6B1 KRTAP10-5 RIPK3 DEFB106A KRTAP1-5 HTR3B PTGFR ASCL4 TSLIG3B DLL4 MS4A6A ZNF536 RELN GFRA4 ASB10 PIEZO2 H2AC25 TDRD9 FPR2 ZNF202 BARX1 OR52E2 PCDH1 AGXT2 CEACAM7 ADAM23 PCSK9 OR8A1 ALKBH3 FGD5 VPREB1 SORCS3 HYDIN IVL CYP4F11 CALCA ACSM3 OR52B2 BPIFA3 UBL4B ADAMDEC1 DKK2 SPON1 PTPRT PNLIP GPC5 RND1 ESS2 CACNA2D2 KLF14 FFAR1 FAM43B EDA DLX4 A4GALT PDZD2 KCNS3 TPST2 OR1A2 RP1L1 TAC3 GPR139 C1QTNF1 NPPC PARVG RGS3 PTPN5 FCRL2 ICOSLG PGLYRP3 POU6F2 NAP1L2 LILRA1 NTF4 PGR CALY RICTOR KRT3 EXT2 KRTAP5-2 TRPC5 CX3CR1 GRIN1 CXCL3 KIAA1217 FUT9 GLYATL1 ARHGAP8 OR6C65 MYF6 ALOX15 HSFX1 ITK TRIM72 IL1RN OCLN CHRFAM7A TAT SACK1C FEZF2 VGF CFAP206 NEUROD2 MECOM GPX6 KCTD8 BNC1 LCK KRT20 CMTM8 SPINK4 CUX2 PDE1B CXCR2 ZFHX3 CFAP46 CASR OTOP3 PKP2 KCNV1 CPLX2 CCDC3 IGSF1 SLC22A2 CNGA1 EDN3 KCNA7 PAX9 LRRC18 RET FXYD5 MGAM STXBP6 ABHD4 PLPP2 OR6S1 ITGA8 WNT16 CHRM2 IL36A HTR3A SLPI GDPD4 SLC30A3 OR56A3 HTR1E HELT GUK1 KRT86 CEACAM4 CRH SYNE1 PITPNM3 KCNIP4 SLC6A3 GIMAP7 KCNAB1 KIF1A TNNT1 RNASE9 MYO5B SHH KIF19 NEUROG3 KRT12 IFNA2 HRK IL12B HOXB1 RAX ACKR1 MKX ITGA11 KLK3 PAQR5 TSLP KLK8 C1QB CALB1 CALHM5 MOBP OR10P1 HOXB13 OAT MCF2 KRT74 KCND2 MMD2 LRFN2 TNMD HAPLN4 P2RX2 PRAP1 PGC OLIG3 PROK1 SLAMF1 ROR2 FRMPD4 LILRA4 CALHM4 EPHA7 SLC22A8 S100A10 HRH2 CNTN6 HCK OR8D2 PAPPA PNLIPRP2 MAG KCNK15 STT3B OR2AG2 PIK3R5 PCSK2 PIGR UBE2E2 SPINK1 SLC5A10 SYT5 LRRTM1 MOCS1 MMP1 CABP1 NOS1 CRHR2 OTULINL TLL1 TACR3 CYP2E1 A1CF FRMPD1 EPPIN KCNB1 CSNK2A2 GABRD MAP2K4 DYNLRB2 PLEKHA6 RCAN2 AMPD3 FGA PSMB2 SMARCA2 CD5L SIGLEC8 FMO1 NKAIN4 ALOX15B OR7A17 KRTAP5-8 KRTAP4-5 AMIGO2 GPC3 BMP3 CYP11B2 SRXN1 AARS2 JAKMIP1 CD8A ARID3C SLC26A5 RIMS2 CARTPT APLNR CRISP2 GHSR FFAR2 MSI1 VSNL1 DNAH7 MEX3B PPP1R1A GABRA4 KRTAP15-1 DNAL4 TAS2R40 FRK CPLX3 MAFB TNFSF11 SCUBE3 KDF1 NTNG2 HAVCR1 OR6C74 CLC GPHA2 GPR78 TTBK1 CCDC85A FER1L6 TCEAL6 CHRNA3 CTTNBP2 OR51V1 SEC14L3 FAM171A1 DAAM2 CYTH4 RTKN2 BARX2 C1QL2 ST8SIA2 EEF2KMT DLG2 SNRNP48 SPINK14 REEP1 NEUROD6 KLC3 KRTAP9-3 DAW1 SBSPON KISS1 TCAIM FCN2 THBD BTNL2 PTER RAB6B JAML RBP4 OR11G2 SLC32A1 RYR2 CLEC6A KCNA2 CCL18 CCL11 SYN2 FYCO1 FOXQ1 ESX1 GRHL3 DAD1 YBX3 OR6T1 KRTAP5-10 CALB2 MEFV ELMO1 ADAMTS19 TMEM273 VSX1 CSTL1 CD38 TRIM29 TAS1R2 FBXO47 CAPN13 HPSE2 FOXP2 PHACTR3 BDKRB2 EDDM3A OBP2A GBA3 NPFFR1 CCR8 IL19 PAX7 TSPEAR SPRR2D SPOCK3 PDE3A HOXB5 ESRRG FCRL6 UNC5A RGS4 ARHGEF1 CRYGN FCGBP PRPF18 PINX1 ASTN2 RARRES2 KCNK12 CDA CALCR PLA2G7 CYP4X1 XKR6 CYP26A1 PRKG1 DENND2D ITGB2 SOX7 TMEM109 KRT19 PRMT8 SHISA2 NXPH4 GUCA1A VGLL2 EDAR ST14 CHRDL2 EBF1 ESM1 MPP2 MOXD1 HNF4A COL13A1 ADAMTS18 OR10A3 TMEM98 WNT6 ZDHHC11 HMX2 LAD1 POU2F2 IRS4 MPHOSPH6 SYT6 PIP NRXN1 SP7 PEBP4 KRTAP10-11 GDF10 LRRC38 ZNF672 HS3ST1 GRP SPSB4 NSG1 TSPAN12 LHX5 S100A8 ALPI GNAO1 C1QC ST6GALNAC5 HLA-G STX7 TUSC1 KRT17 ERN2 PRKAG3 MACROH2A2 HBE1 AATF FH INSL4 OR13D1 OBP2B EPHA8 NOX4 COX7C FAM167A WFS1 NOG KCNH7 KCNH6 SLC7A14 TNFSF8 TRAF3IP3 UGT3A2 RGS7 RIPK4 PPP2R2C IL18RAP NRG4 CTSG CNRIP1 COL27A1 CEACAM20 APLP1 SLC17A4 GGT6 ATOH1 OR8B12 REG4 RYR1 LRRC55 PHOX2A KMO GRK3 ITGAM GLIS1 DEFB126 RAB6C GREM2 C14orf132 IL27 DNAI3 IL10RA LMO3 KLF15 AK5 KRT34 NOTCH4 ATP6V1C2 PLAG1 ARL14EP MCF2L2 SKOR1 OR8B8 LAYN GZMK COL14A1 ANTXR2 SNCA MAPRE3 DLX3 HCN4 OR4D6 SPATS1 KRTAP1-3 ADGRG2 SBSN CACNA1C PRDM9 PPFIA2 HLF FOLR3 APOB UGT3A1 RNF152 TNFSF15 KRT5 OR1I1 KIT PKD2L1 C1QL3 SSX2 NFE2 NR1H4 PCK1 FAM20A ACVR1C C1S MRGPRX2 PROKR1 MSC ELL2 FIBCD1 PNMA3 TLX3 OR6N2 CTAGE6 SERPINB2 SERPINB13 HTR7 CPNE4 OR2F1 RFX6 SFRP1 GIMAP4 INSIG2 SGO2 FGF4 HSD11B1 BEX1 CACNA2D4 LRRTM4 OR2T35 DKK1 MS4A2 HTR4 OR52I2 LILRA5 PKD1L3 CD86 KRTAP19-1 BMP5 SLAMF8 GPR85 NEUROG2 PSD2 PTGER2 ABLIM3 HBG1 ANO2 WNT7A DBH SLC17A1 PLXDC2 TFF2 CIDEA RAB3C VEGFC DEFB103A C7 CCL7 PAX2 OR51Q1 CCDC39 NCAM2 TCHHL1 KCTD16 DACH1 CXCL2 NELL1 GPR158 ANOS1 OXGR1 CYP3A4 VWA2 LIN28A ELAVL4 PVALB KRTAP4-2 DGKI C6 TBXT SULT2A1 TWIST1 FIGLA SLURP1 CADM3 CDH23 CPE OR2B11 BNC2 CYP24A1 HOXB8 CR2 NPY5R DEFA1 BCL11A GHRHR SIRPB2 CHD5 OR51B5 MSX2 KRT9 GIMAP5 MS4A4A FOXC2 CELF4 PSMD3 OR2H1 CD33 SLC17A7 DOCK2 FCN1 PRSS33 MRGPRX4 EMX2 MAN1A1 FGF3 SLC5A5 DNAH12 FCRL3 CLEC4D DMRT1 OR52J3 GJB3 DOCK8 MAGEA1 DACT2 SLFN13 TRIM54 HMGN5 PRLHR SLC6A15 ST6GAL2 KCNK1 ACR TRPC7 SCN5A ACO1 TAFA1 DENND2C TMEM200A DDIT4L KRT4 KRT79 TERF1 FNDC1 BET1 DEFB128 KRTAP5-4 BHLHE23 EIF4E3 KRTAP10-7 SLC5A7 YPEL5 SCGB1D2 C4BPA CSTF2 ZBTB33 HCRTR1 XCR1 CCDC73 RALGAPB CEACAM6 HYLS1 ADGRF4 FBLN5 OR4D9 SFTPA1 TRIM67 TACR1 NDN FCER1A SH3RF2 ASPHD2 ISM1 DCD CHRNA2 TAS2R39 KCNK13 KRT16 CDH8 FGF19 IL12RB2 FLI1 LEP AGAP4 UTF1 TBC1D21 FAM180A LZTFL1 CCDC42 CCDC172 H1-7 MTUS1 RPS6KA2 PPARG DUSP9 ZNF467 FOSB DAB1 SPTLC3 WFDC13 TRPV6 DNAH17 PPP1R12C EPB42 OLFM3 CD1B CD55 C9orf152 FAM3B EPS8L1 TMEM125 RNASE10 FCRL4 OR2C3 CEP162 KRTDAP MLPH SPX CNGA4 ZFPM2 SPRR1A BARHL1 SCGB1D4 CDH18 ZNF518A OR3A1 CD34 GPATCH2L GLYAT SRRM4 FADS6 SCRN2 TBX21 CYP2A6 GOLT1A SIRPB1 POU4F2 PTPN20 GRB7 OR1G1 EN2 NKX2-3 DEFA5 MYH11 TRPC4 KIRREL3 ANKS4B KRT26 OTOS ST8SIA4 GABBR2 ABCC3 SOX14 KRT40 NLRP2 PTPRR CACNA1D GALNT9 RASGEF1A COX6B2 POGZ PHACTR1 KRTAP13-1 ARPP21 AVPR1A SLC6A19 CCR5 OR4D1 KRT77 CLDN7 PDYN IFTAP SKAP1 ZNF385B OR2J2 EPB41L4B WASF3 SFTPA2 SLC17A6 OPRK1 GSX1 CPZ SCAND3 FAM91A1 PRR15L SCGB3A2 EVX1 SLC6A11 ALDH3B2 LRP2 STMN2 TMEM38B HS3ST4 KRTAP4-4 NPPB DMBT1 MPPED2 PAEP ERBB4 TMPRSS2 PFKFB3 DMBX1 TRIM10 SORCS2 CHMP4C OR5P3 HOXB6 LMAN1 SLC2A9 RAB11FIP1 WFDC6 ATP4A CD163 C4BPB CFTR SIGLEC7 CD1D ESR1 UTP20 CYS1 SAMD12 F5 PTTG1IP TSPAN2 ZNF223 SLC9A2 GRIN3B IRF4 PWWP3B CEACAM21 MMP13 GSTP1 ELOVL4 DAB2 BEST2 WFDC9 RSPO2 CIB4 SERPINA6 OPCML SLC36A3 STARD5 GRAP2 UBQLN3 BBC3 OR1J2 ALOX5 FFAR4 RRBP1 EDNRA UROC1 RASSF9 IKZF1 TPH2 F11R KRT1 SLC8A3 MEP1A KRT13 TTLL6 XYLT1 OR52H1 GPX5 OR51B6 FGF12 CNGA2 NXF2 HLA-DQB2 TXNDC5 ELAVL2 MMP28 PTPRN KLK2 RNASE3 CHAT KCNA5 ASCL2 C7orf33 SPIB DEFB107A SCUBE1 IGFL1 SNAI3 OPRD1 PAX1 DEFB132 KRTAP10-4 RPRM EPHB2 MINDY3 OR51D1 TEKT3 C1orf159 TINCR LCE1A PHGDH RBM19 TCEAL2 ESRRB HBM IL24 OR2T29 PAX4 MGMT GP2 ACTL6B PRSS22 ITGA5 ASIC2 SCGB2A1 IRX6 EPHA5 OR2W1 TMED3 CD1C GRM8 ZBTB8A IGFL2 PLCG2 TCL1A SYT13 FAM162B PAPPA2 ADCY8 STK17B WHRN ZBTB34 OR10G2 MYOCD MOS MEIS3 ENHO MSMB EDARADD VDR RSPO1 KRTAP13-2 KRTAP5-6 NFASC CPLX4 DBX2 CEACAM5 ADAP2 MYOD1 KRTAP12-2 SYT3 MSRB3 ERO1B CRISP3 PKIB MARCO PYCARD SERPINB4 SNRPN FLT4 FOXF2 LIN7A KCNC3 GRID2 SLC30A2 CD69 RASSF6 DMRT3 GATA5 RDM1 PRSS35 CGA OVOL2 ATP12A SPINT1 PRAMEF10 OR51I1 STAC HAS1 KLK14 RAG1 CSF2RB FOXA2 KLK4 LEF1 SV2B IQCF2 HS3ST6 OR8D1 KRT72 PTGIS PRSS16 GJB2 PRDM12 ERG HTR3D OLFM1 IGF2 EMILIN2 CMA1 KRTAP10-12 HTR2A RUNX1T1 ZNF541 TMEM185A AMY1A UNC5D ANKRD60 MCTP1 ADRA1A GFPT2 RASGRP4 HLA-C IL11 SNTG2 CRHR1 IRF8 WNT3A TMEM92 HS1BP3 PTPRB XKR7 KRTAP17-1 KCNJ3 ANKRD34B CLVS2 DUSP22 CYP2A13 GCNT3 NXPH2 GLT8D2 B3GAT2 PRPF19 NUP210L EBF2 PNPLA5 NPY1R TGFBR2 TSPAN33 MPEG1 GRM4 ADRA1B COMP SLC6A7 SDR16C5 MTUS2 TMCO5A DACH2 PCSK5 DYSF BLK CALML5 TREM2 CPAMD8 DPP6 RHAG CD300A CNTN2 GUCY1A1 NIPSNAP3A LRRC3B ALK BHLHE41 CCL16 OR1M1 CLEC7A FOXL1 KEL CRYBB2 ROBO3 SERPINA11 FAM163A ABCC5 AVPR1B ADRA2A SLC27A6 OR6C70 CST9L HPCAL4 SERPINB12 SVOP HLA-B KLK10 CXXC4 CNFN OR6B2 SYT14 MS4A5 HBZ DCHS2 OR10C1 HOXB2 SOX17 SLC7A10 NTN4 NLRP13 YARS2 SLC6A20 CFAP74 PDZD8 MET LAIR2 CELF3 COL1A1 ENTREP1 OR4D11 WNT8B GNAL SLC6A17 PAGE4 WNT4 ITGA9 SHANK2 RAB3IL1 CCL1 ENPP2 WNT10B FPR1 PROP1 ASAH2 FGF9 XAGE2 SLC24A4 NPR3 OR1N1 KRTAP10-2 PROK2 HNF1B KLK9 BMP4 CFB CRTAC1 CLEC4G NDRG4 HELB CD53 C1orf116 GAS6 MED7 ZNF215 ANO1 CYP8B1 GNB2 FBXO21 LHX8 LILRA2 OR2AT4 PPP3R2 ADGRD1 HS3ST3B1 NPFFR2 PRDM11 RGPD5 ZBTB16 SLC24A3 CCM2L PTPRM CYP2B6 CACNG3 ANO4 LILRB2 DNAH9 LTF FGB SOFU1 PAQR3 CAMK1G OTOP2 ALLC OR10V1 EREG RDH13 NTNG1 ARHGAP29 DMRTA2 ALX4 MDFIC SLC60A1 BDNF STRBP RCSD1 COX7B2 OR8B4 KRTAP12-1 SULT1C2 KCNQ1 KRTAP10-3 STYK1 MS4A8 NEFH KNDC1 DYNLT5 NTF3 SLC5A8 ADGRL2 ATF3 UMOD DCC OR7C1 ERCC4 HHIP BRS3 SATB1 CEACAM3 SLC18A2 ACVR1B INSRR MAGEL2 IGSF21 RXFP3 CFC1 MYF5 OR5A2 UCP1 KCNA10 LY6H CHRNA7 JPH3 KDR BPIFA1 KRTAP5-11 C8orf34 RUNX3 CEP295 KRT24 GIMAP8 RAD21 GJA5 TMC5 CSMD1 GABRB1 C3orf22 LPA DNAJC5G ALOX12B KRT76 VIPR1 DIRAS2 CNTNAP4 PCDH20 TMEM74B CST4 SYT1 MRGPRX1 SYT2 GHRH PLAAT5 CLIC5 OR2V2 SERPINB11 NCKAP1L OR6V1 FAM135B KRT6C LOC102724197 PRLR POU4F3 PITX2 LCE2C KMT5C OR11L1 GDF2 NKX2-1 TES S100A7 EPHB6 LMX1A LRIT2 OR2A7 IL17A SLC35B4 KLK1 ATP8A2 TNF LRRC32 DEFB134 FZD10 MYOM2 TREML2 CA10 FRMD4A TBATA GAD2 LIMS2 UNC5B MPP1 MTMR6 NMNAT2 OR51B4 FGFRL1 IFNL1 AIM2 PTPRN2 MPZL2 NPAS4 ZNF521 SERTAD4 ZNF683 SIRPD IL9 HTR1B VSIG2 SLC22A3 CCR7 SULT4A1 SMOC2 ARMC8 IL36B PLXNA4 IL22 CDC42EP5 GALNT14 DYDC1 WNT5A PI3 ESRP1 PGLYRP4 FLT1 CCL21 NRXN3 WNT2 PLXNC1 OR10AD1 DRD1 DNER PTGDR AMPD1 RETN COL18A1 SYT7 DEFB136 ABCC9 RIMS1 ACOXL FGF10 XG SLIT3 SLC6A2 BICDL1 MYT1 MAST4 TRIM31 SCN3B ZBED2 NEUROD4 FGF20 FMNL3 NLRP3 PDE11A CBLN1 MBIP BCKDHB EPO PRSS3 KLK7 RNF183 OR10H1 KCNS2 MC4R CD177 CRX MMP9 DEFA4 SIRPG TAL1 BRINP3 ADAMTS8 KCNK16 CCL4L2 CCL3 MAS1 CD96 BMP6 EVI5L DAGLA PDE4B TMTC2 CNTN4 GRM1 CASKIN1 GCKR FGF14 CCNA1 PDE4D OR51E1 TMC3 SPINT4 PCDHAC1 MYRIP CADPS GFI1 WFDC12 KCNG1 POMC OR1J4 PYY KCNA6 CLEC11A PPBP CD300C KLK13 SLC1A6 FCAMR UPK3A GLS2 SUSD4 OR6M1 OR51T1 LHX6 TCEAL8 OR56A4 KRTAP8-1 KCNJ5 KRTAP10-1 LGALS13 IGF2BP1 SPDL1 KRT25 KCNA4 PRAMEF9 SPAG11B FGF5 KRT2 LY9 GPR68 PATE1 RPTN TMED9 CRYM HSD17B2 VAC14 DYNLL2 CD244 MPO BPIFC CRABP1 IL4R ADAP1 TFF1 CDH7 MT1H KLK12 SYPL2 ZP2 TSBP1 CMIP SCP2D1 COL21A1 ZIC5 SLITRK5 TAAR6 GTSF1 MYT1L TRH KRTAP11-1 CD22 BHLHE22 SLAMF9 CDH12 LRRC31 IL26 EGFL6 NCF4 LCE2B MED12L XAGE3 PRKCB ENPEP PIK3CG ADCY4 MCOLN3 OR2Y1 RBP3 PDGFRL NRG3 ZDHHC2 FAM241B ALKAL1 PITRM1 HAP1 ZNF746 OR7G1 NBPF4 MAGEA8 SCN10A LPO ABTB2 CHST1 TRIM63 GFRA1 CTSH TAAR9 ZNF322 KRTAP21-1 FGFBP1 RSPH1 FYRD1 MRPS22 MFAP5 SCNN1G MYO10 CGB7 RNF43 AGXT FOXE1 LRRC7 KCNJ8 MYL1 LMX1B CD1A TRPM3 GNG13 AHSP SLC24A2 OR4D2 CBLN4 LAIR1 DLGAP2 ANK3 S100A9 CYP2S1 C10orf71 ROPN1B PDE10A SPRR2G CYP2F1 TRPA1 EGR4 GJD2 ARHGAP9 CYP3A43 PRG2 OR52D1 GIPC2 STEAP2 SLC6A5 KCNK10 SEMG1 OR56B1 REN OR4F21 CACNA1E PREX2 MC3R VSX2 ITIH5 OR52N4 VRK2 CBLN2 GLI1 CA7 NAALAD2 KANK4 PIWIL1 FKBP1A TBC1D3B ADAMTS17 BIRC7 DGKK TMPRSS3 RAI2 DOCK3 CR1 CACNA2D3 BDKRB1 PRG3 SERPINA10 ENPP5 PAK5 CLDN9 CCDC178 ZBED4 WFDC8 SCGB1D1 GUCY2D ERC2 SLC30A10 NHLH2 CRYBA2 TBX3 MT1F NR3C2 MS4A3 KCNN1 PDE1C SLC22A6 PYDC1 ABCB1 SNCB UPK2 DNAH8 FGF17 EPHA10 PYHIN1 SPIC MAP7 FUT3 OR52K2 ARHGAP6 CCL8 GABRA2 PRDM7 DNAH3 RBFOX1 OR52M1 ADGRE3 LYZL6 SST HOXC13 GATA2 CHRNB2 PTGER3 HAND1 GDAP1L1 SCGN KCNK3 MYH1 SLC35F3 NOL4 CYP26B1 LRTM1 STAB2 IL36G PTGER4 BTC NKX3-1 ABCG1 NACA2 NPY2R TFAP2D CLCNKB CPNE6 RFPL2 SLC26A3 IGSF9 NDST4 PTPN3 GPRC5C DEFB127 HAO2 CCL14 DPYSL4 RSPO4 F13A1 BIN1 SAA4 FAM86B1 KLK11 OR52K1 GATA4 ADA ZNF185 ABTB3 KLK6 FRAS1 INSM2 SLIT2 BUB3 OR6A2 MS4A13 LCN15 IL17F PRPS2 KRT28 KRT6B CNTN5 RIMS4 PRDM4 SIGLEC9 DUSP23 GRM3 TAFA4 CD300E GLTP TMEM74 RIMBP2 ACADL DMKN WNT11 ADAMTS2 DEFB114 SERINC2 PRRG1 SP6 MYO1D ZNF662 SLC44A5 KIRREL1 SPTB FANCE MCTP2 IL17RD PLCXD3 CHST8 SLITRK1 CXCL14 TCF15 PADI6 GDF7 SYT9 CACNA1A SFTPD CSMD3 OR2D3 GIP OR1N2 S100A12 METTL22 GLP1R GABARAPL2 SIGLEC12 TAGAP LRTM2 KCNJ1 NELL2 SYCE1 DBX1 ING3 TEKT1 DLG3 LELP1 SERPINA9 SMCO4 CYP11A1 HOXC12 EFCAB3 GNL2 HRH3 EMC2 PLCL1 SLC8A1 OPALIN FFAR3 OR6X1 OR5A1 TMPRSS4 RNF39 TIMP3 SERPINB5 KCNQ3 CCDC14 MAP3K19 TAFA2 CLEC1B LCE5A MAGEA11 NPNT MMD SLFN11 GDF6 SLC17A8 GLO1 LRFN5
Column: 12864_2014_6396_MOESM58_ESM.xls-BTSC_K27core-MGC52000

Genes (741): IPCEF1 MAGEC3 TLR1 OR2L8 RCAN1 KRTAP10-9 CDH4 GRM4 ZNF611 TBKBP1 GPR82 LGR5 NFYC HSD17B12 CASP4 CHST12 GSTM5 IRAK3 PTPRG SLC44A3 PCDHGB6 IL21R RNGTT IRAK1 SEC14L1 TYMS RGL1 COX10 IFT88 ZNF132 KDF1 KRTAP10-4 RASL11B UBTF CYP2C19 LITAF SLC25A40 DPP6 PLAA RAB28 ACACB TAS2R4 SULT1C3 PRKCI TAS2R50 ICA1 LRRC1 KRTAP10-5 SLC9A7 ZNF256 FEM1C LRRC71 OR1L4 NLRP8 CFAP61 MATN3 ZNF493 PLA2R1 SSTR1 POU3F4 DICER1 CD55 TRIM38 VLDLR SYTL5 SESTD1 BARHL2 CCDC91 UTP14C EDNRB ZCCHC12 TJP1 DISC1 OPN1SW PCDHGA7 SLCO1A2 CCNT1 GSDME YPEL3 AKR1E2 OR5B3 FABP5 KRTAP10-10 TAS2R19 HIVEP3 TAS2R39 B4GALNT2 PCDHA1 CD5 PCDHB5 ZNF10 ZNF658 HPCAL1 UPK1B ZNF12 ZNF43 CNMD ZNF124 RIC1 B3GALT5 SLC2A9 PDE4B RFLNA PSD3 DNAJC1 BTNL8 KAT6A ZNF93 SACK1A LACTB EPB41 REEP1 SLC7A10 DEFB118 ZFAT VANGL1 CYSLTR2 RIMBP2 ZNF225 OS9 B3GNT2 RNF168 APOL6 MORC2 PIK3R1 DCAF17 ADAMTSL3 PPP1R2C MSRA PCDHB4 AGPAT3 C3orf22 BMP4 GNAL TRIM25 RCOR2 ZNF439 FNDC3A SLC36A1 RYR3 EYA2 F13B APOL2 TMEM14C NXF2 FAM184A ZFP37 GBX2 ACKR3 KLHL7 NRAP CDC26 S100A7A DNAJC12 ZNF146 DUSP22 TENT5D MFF ZNF559 DTWD1 PLSCR4 DNPEP KCNQ1 CEP170 ZCWPW2 TTC12 ASS1 LCE3E AMN NDUFA12 ZNF582 GSDMC CLEC10A SLAMF7 KSR2 NPVF RTN1 CFDP1 CHD5 MCHR2 ADGRE1 CDY1B ZSCAN18 CD6 ZNF491 RTCA ZNF468 RAPH1 CRACD DNAH10 KRTAP10-1 DACT2 PCDHB11 GPR50 CIB3 DNAJB13 CHST15 JMY SLC15A1 MRPS33 ZNF544 ARSD ABCA10 PAK5 ZBTB17 SACK1G TP53RK H1-7 ZDHHC15 PLCE1 PCDHB6 CCR7 AKR1D1 NT5C3A TMPRSS5 SWAP70 OTOA ZFYVE9 RIC3 CASP1 CYP27A1 KRTAP5-7 MTF2 CCND1 TXNRD2 ZNF578 HLF ZNF555 BOK EIF5A2 PCDHGA2 ZNF32 TATDN2 BANF2 TTC3 ITPKB EIF4E GALNT2 NCAPG2 GGH CMTM3 PDGFRL CHST11 NOS3 RAD21 SFTPD PTPDC1 CALY TNS3 SKA1 ZIC4 KRT25 WASF3 LAMA1 OR4K17 ZNF233 FBXO39 CPM ABO ZNF718 KIAA1143 CYP2J2 PCDHGA3 ZNF747 HDLBP UGT1A9 LRRC34 ZNF253 DHX57 TAFA5 RGS22 NCOA1 ZSCAN32 ZNF677 FAAH PCDHB10 RARRES1 PIGZ TOX2 SLC25A2 SRI NLRP5 CTNNA3 AGAP1 ZFP28 KIF12 GATA6 SAMD9 RTL6 FBXL4 SAMD13 KDM3B ZNF594 CHD7 HSD3B1 OPN3 GSE1 ZAP70 CCM2 GPAM LEP PGBD5 HSPA2 ZNF418 DAP3 PCDHB15 DEFA6 PCDHB9 TDRD3 PCDHB7 SPATA19 MYH10 ZNF500 KCNMB3 SIRPB1 M6PR TOLLIP AKR1C3 HDAC4 FTMT JAKMIP1 PCDHGA1 SUSD4 ZNF708 YWHAQ SYDE1 ZNF550 H4C8 LRP2BP CD7 ZNF479 AGT RIMS4 OR3A3 HAPLN1 C11orf68 S100B CCDC83 PCDHGA9 EFCAB13 ZNF613 MAMLD1 GAS1 FRG1 PCDHGA4 ZFP69B HSD17B4 MIA2 ZNF624 PPARA TMPRSS12 AKAP6 PCDHGA12 ARID2 SHOC1 ZNF329 CREM CUL2 BRF1 ZNF610 PLCB2 SPARCL1 KDM3A ASTN2 PCDHGB1 KCNMB4 IFNA6 FGF1 HUS1B PCDHA4 PCDHGA11 HOXA9 ZNF607 LPAR6 PRSS38 ZNF347 CDA OR2AT4 CEP112 ZNF239 ZNF112 ARHGAP28 CACHD1 NPSR1 ZNF2 RANBP17 UBE2S ZNF567 PRR23E ZNF679 TNS1 SLC22A12 KLRC1 CEP70 ZNF512 PCDHGA5 PAGE3 NELL2 SPATA31H1 PLEKHA5 EPO CHRNG RESF1 C1GALT1 ZNF660 CNGA3 UBASH3A MTHFS ZNF268 DNAH9 SUMO3 AUH PAPOLB RPL39L TEX9 ZNF540 PTK2 ZNF606 ZNF20 LRRC3 PCDHB2 BCL7A DCAF4L2 OR10H3 SIM1 ST8SIA6 OR1D2 CANT1 ZNF23 ZNF614 TAF7 GLRA1 PI4KA ZNF501 PCDHGA8 HACD2 SCRN1 PCDHB13 PPIG SMC1B ACMSD CLOCK HHEX KRTAP10-12 RBM33 KRTAP12-4 ADGRA3 EEF1A1 CLIC5 TMEM45B KRTAP10-11 SLC35F3 GORASP2 RB1CC1 ZNF506 MNDA KLKB1 MEF2A ESR2 IFIT2 QTGAL SKOR1 PI4K2B ZNF669 LRPAP1 P4HA3 MAN2A1 SPICE1 MSRB2 PCMTD1 PLEKHS1 MGAT4C RPH3AL SCMH1 RPIA PCDHGA6 ZNF649 RAB27A MAP4K5 PEG10 GMDS LRRC38 PSMD14 LOC102724197 OSBPL8 ST6GALNAC1 USF1 CNR2 ZMYM6 CYP46A1 ADAM18 POU3F3 ZNF623 SEC62 SERPINA9 ASIC5 KAT6B TEKT4 FCN1 XPNPEP1 ZNF671 NSMCE4A KRTAP10-8 CTDSP2 ZNF134 MYO18B PLAAT5 BDKRB1 SSUH2 KIFAP3 PCDHB12 XCR1 SYCE1 SLC2A10 CDK10 ABCC12 ORC5 BTAF1 ZNF300 SLC41A3 ZNF502 ZNF285 CELF2 FAM89A ZNF229 ATP4B ANKS6 KLHL27 ENTREP1 ENOSF1 CLRN1 ERAS XKRX ZNF577 ST3GAL4 TNRC6C ZNF432 ZNF177 ZFP90 PSMD11 BBS9 KCNG2 RIMS3 NHLRC2 SEC22A ZNF260 OR1B1 MAGED4 ARHGAP32 KDSR ZNF691 ANKRD33 CERS6 PHLDB2 ZNG1E APOL3 DEFB134 KNDC1 LY6H KIF1A SLC9A4 GIMAP2 SLC22A16 EDF1 NNAT TACC2 RDH16 PCDHB14 PRAMEF10 SELP TFF2 RTL5 TAS2R20 MVB12B AQP10 SETD4 TAS2R41 ATXN7L1 MTRF1 ZNF445 LY9 ZNF566 OR3A1 P2RX2 PCDHGA10 SLC13A5 ABCG1 HFM1 TAS2R14 GALR1 MRGPRD ZNF322 C20orf141 ZNF264 MTMR1 MEGF10 CTHRC1 ZNF221 CALN1 ADAR RPS6KA6 CDCP1 IMPDH1 RAPGEF4 COL18A1 NEUROG1 ZNF83 BEND2 SFT2D2 CFAP107 KIF5C SLC35G5 REV3L SDR42E1 NUDT11 OXA1L MPP1 ZNF605 TSGA13 PDCD7 ZNF350 CDIN1 LSS HAUS8 KRTAP10-3 TMEM184B ZNF337 SOX30 PGCKA1 CLEC4M MARCHF10 PCDHB3 ZBP1 RPP30 SYT13 AGGF1 ZNF615 OAS1 TRPM3 RARRES2 RIPOR2 PDE7A SEMG1 IL2RB ZNF528 HHAT SLC2A7 OBP2B LIPA ATP13A4 CYP17A1 ZBTB21 ZNF676 SLC52A3 AKR7A3 TNK1 OR10AD1 VN1R1 ALDH1L2 ZNF274 ZNF404 COX8C ARHGAP8 ZNF471 ADAM20 TNFRSF8 ACTL8 GABRA5 FAM181A ZNF141 ZNF34 CAB39L GLT6D1 ZNF28 ZNF527 FAR2 ZNF616 DHRS4 OR10H4 PAK2 MAEA WDR59 ZNF117 PCDHGB5 UGDH PARP12 ZNF354C PKNOX1 SLC5A9 ALDH3B2 SLC38A4 MIF ZNF599 MAPK10 KIF25 ZNF8 TEX11 ZNF572 MYO1B CYP2E1 CMKLR2 FTHL17 RFX5 ITIH5 COL21A1 ZNF560 USP44 ZNF140 RDH14 TDRD7 ANP32D ZNF33A DOK6 MYL10 KRTAP12-2 IFT27 AADAC ZNF454 FBN3 CFAP43 BRD1 NRBP2 PIGG BBOX1 ATF7IP PRDM2 KYAT1 STK31 SEMA6A GIMAP1 ZNF71 PCDH19 KLHL3 LSR SENP5 EXO5 KRTAP10-7 MAP3K7CL TCHHL1 C19orf18 ZFP30
Column: 12864_2014_6396_MOESM58_ESM.xls-BTSC_K9core-MMEL1

Paper: PMC4155105 (part 5 of 8)
